Source: Rummagene, which extracts columns of genes from supplementary tables. Genes are given as human symbols even where the study used another organism, and not in the table's order.

Genes (140): PQBP1 PRKDC MLLT10 KRT19 PRKCZ MMP14 TMEM151B MITF TRAFD1 FERMT2 SLC38A7 UNC13C PRSS8 TTYH3 ENO1 RPLP2 REPS1 STXBP5 TCF7 FGB MYO19 KMT2E FBXL15 C8orf33 PRPS1 GOLGA2 TRIM25 RPL3 ARHGAP4 FBXL20 PRDX6 PRKG1 PRKCSH PPT2 ENGASE SURF2 TAF15 PRKCA KMT2A WDR74 NCBP3 PRR14L UBA1 UNC5A ASPSCR1 HLA-DRB5 TUFT1 GNB2 HLA-DPB1 BCR COL1A1 DEXI HCFC1 PPP6R3 RPL27 PHYKPL MYADM ACTG1 SQSTM1 FGF11 HDAC4 PPP6R1 ZIM2 PRR12 PPP6R2 TLE5 GOLGA4 CAT GRN KRT13 FUS HDGF HDAC5 TRIM26 CHLSN CDH11 SHISA6 EEF1D MYH9 SRRM1 RILPL1 TCF7L2 RPL28 FUT5 MZB1 CREBBP ADCY5 HDAC7 PRMT7 TAGLN MLLT6 MYOT MYO1E HLA-DPA1 ETV6 MCL1 SHISA5 TPM4 PRKD1 TMSB10 PRR5 FBXL18 PAK2 FURIN GNB1 SREK1 TPM3 HDGFL3 SRC ZNF787 MPHOSPH10 TRA2B SLC2A12 MMP7 PRRC2C MYD88 CBFB RUNX1 PRRC2B MYO10 WDR43 REV3L SF3B2 SRRM2 SLC66A2 EEF2 PGM5 TCF3 DDX10 N4BP2L2 MKX TPM2 MYO18A ARHGAP17 LMCD1 EEF1E1 SEMA6A CNBP GOLGA3 PPRC1
Column: supp_bts216_Supplementary_Material_ISMB2012.xls-examples-Unnamed_1
Caption: Supplementary Data

Genes (189): HYCC1 NFKBID SF1 TMEM91 CEP170B COL5A2 SNX22 MLLT1 CDC42BPG DOT1L PKM HLA-DPA1 FBXL20 TAGLN TGFB3 PML TEPSIN NDE1 FURIN DSC2 GRK5 COL1A1 MAML2 TRIM26 FUT5 CELSR3 PRCC LRRC57 TLE5 ZGLP1 FGR PRRX1 MYO10 CTSL HCFC1 PPT2 HDHD2 ABL1 FGF11 USP6 PRKDC GMPS ING1 PRR14 PITRM1 RAB14 EP300 TPM2 HDAC4 NUP98 MARK3 MMP14 NTRK1 KMT2A KRT19 TYW2 PBX3 ENGASE PMPCA PQBP1 GPI ZNF236 HSD17B8 SRRM2 USP54 POMT2 LAMA5 MYB RPLP2 TMSB10 LRRC59 FBL RPL3 HSP90AA1 PHC2 ELL BCORL1 ATP5MC3 SUGCT YWHAH TXLNB PRKCSH TTYH3 PRRC2B MYO19 MPHOSPH10 FGB NOP53 ARHGEF10L TFE3 LRRC61 GPR160 SLC66A2 MUC2 KAT6B NR4A3 USP40 HLA-DPB1 DPP3 EEF1D ARHGAP35 SMG8 CTTN GRHL1 NME2 SLC25A10 PLIN2 GOLGA3 CERS2 PIK3R5 SPIDR PRDX6 NPM1 SACM1L C8orf33 ATF1 SOX12 COL1A2 HDAC5 MYLK MMP7 COL4A2 QKI SLC44A4 MYO18A SLC45A3 TUBB PBX1 LASP1 EEF2 DDX17 ADNP2 ITPK1 GNB2 GLB1 VPS28 SREK1 KAT6A VDAC3 MYH9 S100A14 PICALM AFF1 NFIC FLNA N4BP2L2 PPRC1 MLLT10 MT1A GTPBP1 SUGP2 ST3GAL1 TRAFD1 MYO1E NKX2-2 INTS3 ARHGAP4 ACTN4 WAC GLIS1 FN3KRP GPX4 SH3D19 LRPAP1 RUNX1 TCEA3 DLG5 KRT13 ZFP36 HDGFL3 FBXL18 EGR1 OSR2 UNC5A HIPK1 NUCB1 HDAC7 GABRA2 TRIM25 ZNF384 ZNF853 CHCHD3 GAS7 NUP210 RNF115 GNB1 FLOT2 RAPGEF1 ALK
Column: supp_bts216_Supplementary_Material_ISMB2012.xls-examples-Unnamed_9
Caption: Supplementary Data

Paper: PMC3371848
